Paper: PMC8727341
Gene lists read by software from the paper's tables and supplementary files (Rummagene). Names were converted to human gene symbols, whatever the organism studied; row order is not kept.

Column: fimmu-12-755792.nxml--Group
Caption: rTg14-3-3, and G6 was immunized with proteins containing three antigens (rTgMIF, rTgCDPK3, and rTg14-3-3). **Table 1**  The detail of vaccination regimensG1G2G3G4G5G6
Genes (5): GPANK1, CLIC1, BAG6, PRB3, C6orf47
